Paper: PMC9086399
Gene lists read by software from the paper's tables and supplementary files (Rummagene). Names were converted to human gene symbols, whatever the organism studied; row order is not kept.

Column: fgene-13-872518.nxml--Gene_Symbol
Caption: IGFBP2 of the eight hub genes were shown to be significantly downregulated in NASH (**Table 4**)  Expression pattern of potential hub genes in dataset GSE164760JUNSERPINE1GINS2TYMSHMMRIGFBP2BIRC3TNFRSF12A
Genes (8): BIRC3 IGFBP2 TYMS HMMR SERPINE1 GINS2 JUN TNFRSF12A
